Paper: PMC11141939
Source: Rummagene, which extracts columns of genes from supplementary tables. Genes are given as human symbols even where the study used another organism, and not in the table's order.

Column: jciinsight-9-177054-s274.pdf-21-Unnamed_0
Genes (5): CD19, LAMP1, IL7R, PTPRC, CD160

Column: jciinsight-9-177054-s274.pdf-22-CD4
Genes (24): IL2, VSIR, CD5, KLRG1, BATF, PTPRC, HNF1A, BTLA, CD44, HAVCR2, CCR7, RUNX3, CD101, LAMP1, CD274, CD160, IL7R, LAG3, SELL, TOX, TBX21, CD4, IL4, CD19

Column: jciinsight-9-177054-s274.pdf-32-CD19
Genes (21): CD274, SLAMF6, TOX, CD44, HAVCR2, IL2, KLRG1, CTLA4, CD80, CD86, CXCR5, SELL, ICOS, PTPRC, CD8A, RUNX3, EOMES, CD4, CD244, LAG3, GZMB

Column: jciinsight-9-177054-s275.xlsx-Fig_7F-Unnamed_1
Genes (91): FNDC9, PRF1, RPS6KA1, AVEN, CCR1, MAPKAPK3, CCR5, CUL3, OSM, BATF3, UAP1L1, COLQ, PDE4A, IL1RN, CD40LG, TNFRSF9, KCNJ1, SETBP1, CD101, KIFAP3, GALNT5, CXCL10, SEPTIN4, DDX21, LYST, LRRC43, FAAH, NOL3, MAK, TMEM225B, ARHGDIB, ITGB1, HHLA2, CCDC158, FCER2, RASGRP4, C6orf89, CYTIP, FBXO9, ODF1, IL13, TNF, PRKD3, CD180, CLMB, AK4, ETFB, SYT17, TCF15, SERPINA1, TMSB15A, IL31, SBNO2, E2F3, CRHR1, ALDH1L2, SLC27A2, ABCC6, ICAM1, BRD2, TNIP1, EBI3, IKZF3, R3HDM2, SPATC1, OR10P1, ZNFX1, ZPBP2, BCKDK, SAMD10, TNFRSF18, IL24, IL2RA, RASAL1, TYMP, INF2, PANX2, WARS1, SLC26A4, MAT2B, NAA10, TMEM121, ANGPTL4, IGFBP2, CAVIN3, LENG9, RANBP1, CASP10, CCL3, VCP, CPNE6

Column: jciinsight-9-177054-s275.xlsx-Fig_7F-Unnamed_5
Genes (24): LGALS9B, ZSCAN1, CXCR5, ZNF821, PRKACB, CCM2, DRD3, VNN2, ANXA1, SLC38A1, EVI2B, ABCG2, PAX6, ORM1, ABCG1, SCG2, TCF7, TTC39C, IL2, SAMD3, ABL2, THEMIS, KLRF1, ZC3H11B

Column: jciinsight-9-177054-s275.xlsx-S_Fig_19B-Unnamed_1
Genes (261): TTC39A, TMSB15A, TTYH2, TSPAN16, LIPH, AVEN, KCNAB2, IGFBP2, ITPRIPL1, SSUH2, ADAMTS13, TMEM121, RTN1, POM121L12, R3HDM2, SPOP, GPT2, ALPI, LRIT1, FRMD3, ADAM30, FBXO41, PMVK, CD63, VCP, SYPL2, HES2, FBXO10, IL1RN, CYP27C1, ABCC6, MAK, ZCCHC12, VAV1, TMEFF1, RBFOX2, LZTFL1, MEST, OSM, NNAT, SLFN12L, ADAM12, ACVR1C, SBNO2, BCKDK, SEPTIN4, ZPBP2, SCRT2, SLC7A10, LDHD, MOCS1, TNFRSF9, PNMA8B, IL24, E2F3, MAL2, PRKD3, CCR1, RAX, RASGRP4, MYOD1, SEC14L6, GNG12, PLEKHH1, TNFRSF4, AFDN, INHA, CYTIP, KCNQ4, ISL2, SGPP2, RNF112, CXCL10, MAPK10, HOXD8, DGKH, ANK1, LRRC43, CSRP1, ECM1, ADAM11, AGPAT2, CEP112, ALDH1L2, IFNL4, NEK6, GLDC, TNIP1, GGN, TNF, GNAI2, FBLN2, FNDC9, CRYGN, PITX2, CD101, RUNX3, SLC27A2, TBCE, SOHLH2, PXDC1, ZBTB46, NRL, CPNE6, PDE4A, KCNJ1, TNS1, GAB4, GALNT5, TPPP3, ETV6, IGF2BP2, PLAGL1, DLX6, PAX2, COL14A1, SLC25A25, ICAM1, ZNFX1, PANX2, ELAVL3, PYCR1, AKR7L, GAS6, TGM1, GSX1, TMEM158, NR1H3, NECAB1, GRK1, NPAS1, IL2RA, CD109, RPS6KA1, ARHGDIB, DNAH10, LRRC4, RTKN, AK4, SLC2A1, IL13, APBA2, PNPLA6, MAP2K3, MVB12A, PNCK, MGAT4B, NUCB1, NLRP6, MAOB, SYT17, RCOR2, CYB5R2, PMP22, RANBP1, INSR, IGF2BP1, MCRIP2, GPHA2, ARL8A, CLMB, C5orf58, TYMP, PKM, DOC2B, LEMD1, DNAJC6, LHFPL3, SFRP4, LAG3, FAAH, CD4, DEFA1B, PMEPA1, GRIN2C, ITGB1, LHFPL6, SRRM5, CFAP141, CRHR1, ZNF219, RPS6KA2, SETBP1, SLC1A5, AIF1L, TNFRSF18, MAT2B, ADAM19, DNASE1L2, SCGB1D1, PKP1, TRADD, CD40LG, ESRP2, CASP10, SAMD10, GRAMD1B, SCUBE1, TCF15, BSX, MTSS2, TXNDC2, EPB41L3, BATF3, CFLAR, C6orf89, FCER2, EPHB1, IKZF3, SARDH, SOCS3, RNF217, NCF4, PDGFA, EMC3, SLC17A9, FBXO9, SLC6A12, ATP13A3, NFATC1, MRAS, OR10P1, SMTNL2, AKR1B15, FAM184B, VSTM4, SLC26A4, ZNF556, EGFL7, TESPA1, FBXO39, RTL1, NKX3-2, DDX25, WARS1, C3orf70, APBB2, MAPK15, JCAD, MAPKAPK3, ARPIN-AP3S2, RNF144A, ISYNA1, DOK1, TRNP1, TNFRSF25, GBX1, TGIF1, CELF4, SMIM10, HHLA2, FAH, ANGPTL4, INF2, SLC3A2, RHPN2, ODF1, MARCKS, CYP2A13, PRF1, ARHGEF3

Column: jciinsight-9-177054-s275.xlsx-S_Fig_19B-Unnamed_5
Genes (115): OXER1, LPAR1, TMEM178A, ZBTB46, TM4SF4, COBLL1, PRSS3, TCF7, TRIM34, B3GNT5, BCAR1, CYTH1, TCL1A, ZNF331, TP63, LPAR5, LRRC2, CHI3L2, ORM1, VNN2, KLRD1, IL2, CHD9, KLRF1, CFH, SLAMF7, ANK1, FAM177B, THEMIS, IKZF2, TTC39C, SPINK1, CFAP92, FCRL4, SULT1B1, CXCR5, CALML5, AZU1, FCGR2C, GASK1A, ABL2, ROR2, HEMGN, TLR6, SLC38A1, GUCY2D, TBC1D9, ITK, CD84, SCG2, OR4K15, FYB1, CRYAB, ABCG2, PRM2, SCG3, NELL2, MTUS1, CTDSP2, FGFR2, HMOX2, STAB2, CD300LB, TCF4, HLF, ZBTB38, CASP1, CXCR4, ALPK2, CARD16, HLA-DQA2, PYHIN1, ANXA1, PTPRO, HDAC9, RBM41, BCL2L13, ENO4, MMP24, MMP19, RTN4, DDO, BEST1, ZNF821, TCF7L2, RGS18, PRAME, IL19, ZSCAN12, HMGN5, SUN1, KLF8, TNS4, EVI2B, CNTNAP5, KLRK1, RALYL, PLAC8, ARSL, TARP, FBXW7, EXPH5, SSTR4, PRKACB, ABCG1, COL15A1, SVIL, SAMD3, BTLA, TLR3, PDE4D, FOXP1, ARHGAP40, SLCO2B1, WDFY4

Column: jciinsight-9-177054-s275.xlsx-S_Fig_19B-Unnamed_9
Genes (227): LRRC10B, AVEN, CDC42EP1, SH3BP4, WNK2, SCRT1, ALDH1L2, GNA15, INF2, CYTIP, TREM1, OXCT2, FAM81A, PNMA3, TMEM98, MAPK15, FBXO41, ICAM1, SLC29A1, SCN9A, FBLN7, SPINT1, PRR20G, TMEM145, CNTF, PLSCR4, RGS6, FNDC9, OSM, RTN1, ZNFX1, DMRTA2, CPXM1, SYT17, IKZF3, CHAD, TOX2, FURIN, CNTFR, ELOVL7, P2RY14, ARX, CGREF1, ACP4, CEND1, SPATC1, FAM174B, SHTN1, OLFML3, CASP10, TNIP3, STXBP5L, CGB2, IGFL2, C14orf39, C1QTNF12, IL31, SBNO2, ADAMTS7, FES, CCDC158, SLC25A1, RBM38, MEIOB, SERPINA1, TTC39A, SPTBN4, CCR6, SHANK3, ESPN, GRAMD2A, SMYD3, NOL3, AK4, C1QTNF8, STC2, P2RY11, CES1, BZW2, CD109, RXFP3, VCP, DPF1, ABR, BCAR1, DNASE1L2, MYO10, CEP170B, VEGFA, MYO5B, ARHGEF9, LAMA5, CCN1, ACTL6B, CD101, RHPN2, ITGB1, CD164L2, CD180, HBA2, C6orf89, MCRIP2, CCR5, SYT3, RIMKLA, PKM, CYTH4, CFAP45, CPNE6, CBLN1, BEX1, DRD4, RPS6KA4, CXCR5, EPHA5, GALNT5, TRPM2, SUN2, TP73, LENG9, SAMD11, NAA10, TMEM119, IL13, PAGE5, ODF1, RASGRP4, TUB, FCER2, CBS, MAK, BTBD18, HK1, NINJ2, RAB26, PANX2, CCER2, TNF, CXCL10, FBXO39, OR2Y1, CAMK2B, TNFRSF8, SFTPB, KCNN4, RASD2, KIFAP3, IL11, NEU4, IL1RN, DAPK1, NT5DC2, NDFIP2, BEND7, FHAD1, CAVIN3, HHLA2, DNER, RASA3, SLC27A2, IL5, BHLHA15, CCDC116, SCX, CFAP141, EPB41L3, SMOX, MGAT5, STARD8, WWTR1, ABCC6, BCKDK, TNFRSF9, PLCH2, SMTN, PDE4A, R3HDM2, IL21, PLIN5, CD24, TNIP1, PRKAR1B, CYBC1, VWC2, EML1, SH3BP2, SIGLECL1, IL24, SYK, SNX22, BATF3, GYG1, ZBED2, TMEM54, APOE, LDLRAD3, PRTN3, AK1, TBCE, ZPBP2, TNFRSF18, GPSM1, LRRC43, ZNF556, KCTD1, NR2F1, HAMP, KLHL4, NDRG4, CLIC2, SLC26A4, PRKD3, CCR1, SSTR2, CGB1, EPCAM, ASZ1, ARHGEF3, SEPTIN4, MGAT3, PNMA6A, CD86, FOXP1, UBXN2A, TCERG1L, EBI3, SLC44A4

Column: jciinsight-9-177054-s275.xlsx-S_Fig_19B-Unnamed_13
Genes (95): VAV3, NBDY, ABL2, CSGALNACT1, CASP10, VNN2, CATSPERH, CXCR5, ABCG2, SAMD9L, NCALD, ZSCAN12, ANKRD65, CCNY, OPN4, SLAMF7, MS4A1, SAMD13, NAP1L2, TRAK1, CCN3, PLIN4, BLCAP, A2ML1, F2RL2, GSX2, PRDM12, EXPH5, SORL1, CXCR4, DNAJA4, GPR173, TASL, RFX4, DSC1, UPRT, LDHAL6B, PROKR2, SAMD3, ANKRD45, KLRF1, TRAT1, AMZ1, ACTRT2, CDA, EVI2B, KHDC3L, CD84, P2RY10, FBXO11, RIPOR2, LYPD6B, CEACAM21, PADI1, PLVAP, BTBD10, ABCB7, ASB10, JAK1, LRP11, KAZN, MMP7, LINGO1, MOGAT3, USP30, ISG20, LRRN3, TFDP2, EXOC6, KDM2B, TXNRD2, ZNF821, FOXP1, ZMYM1, SIRPG, RAPGEF2, LGALS12, LMO7, MPZL2, ZNF112, LHFPL4, GIMAP4, RUNX1T1, KLK7, LIMS2, SELL, CLDN22, GRAMD2B, KRTAP12-3, IL2, CALCRL, PRKACB, KRT23, HAPLN4, ANXA1

Column: jciinsight-9-177054-s275.xlsx-S_Fig_19B-Unnamed_17
Genes (207): WSCD1, BHLHE23, IKZF3, SYT17, KCNRG, RAD51AP2, SPON1, LAG3, SMO, RGS12, XDH, DLG2, PDGFA, CD180, ARHGAP25, CPNE6, TNFRSF18, CLCN1, MT1M, PTGIS, ADAM12, LRIG3, ZPBP2, CHRM1, IL13, ZNFX1, SHC2, FSD1, SBNO2, SERPINB7, SCUBE1, SLC27A2, KCNJ1, CD63, CD101, ADAM11, SEMA4A, OPRL1, FAM110A, TESPA1, WWC1, LTA, GPSM1, MYLK, LARP6, LAMC1, PTPN7, SETBP1, RPS6KL1, ATG5, LRRC75B, COLQ, MAT2B, CCL3, IL2RA, NAA10, KIFAP3, PNMA8A, RIN1, SMPDL3B, CHRNA10, ANGPTL2, CCR1, CAVIN3, MCRIP2, CPM, AK4, IL31, OR10P1, TRPM4, SPEG, BCKDK, CCDC158, TRIM34, PRF1, ZDHHC22, ZNF212, ARL11, GRAMD1B, ARL8A, TRPM2, TMEM225B, EBI3, ARHGDIB, SLC23A3, PLSCR4, TNFRSF9, GPT2, GRIN3A, GANAB, CXCL8, SERPINA1, ODAD2, LZTFL1, SLC1A5, SLC26A4, CFAP141, TNF, FCGR1A, RAPGEF2, RCC2, KAZN, HHLA2, CD40LG, ARHGEF3, VSTM4, TRIQK, SAMD10, RIMKLA, MACROH2A2, IFNGR2, IL3RA, FAAH, PKM, APP, CIMIP2C, FBXO9, TNIP1, F2, E2F3, TREM1, TNIP3, MAPKAPK3, WARS1, HAPLN3, VWA3B, ITGB1, ABCC6, IGF2BP2, ZBTB20, FAM149A, ETFB, FBLN7, C3orf70, KRT18, MGLL, GJB3, ETV6, RHBDL3, FAM107B, CUL3, CCDC70, OSM, CXXC5, MICAL2, GALNT5, PPP1R18, CD276, RPS6KA1, AVEN, DOK3, LRRC43, BATF3, PRKD3, PRSS57, CTRB1, ICAM1, RANBP1, FBXO39, NOL3, PRICKLE1, PDE6G, EGLN3, CYTIP, RGS3, PANX2, MEX3A, DAPK1, C6orf89, SPATC1, PDE4A, GYG1, H1-1, AVPR1B, ZBED2, IL24, PARVG, OGDHL, FNDC9, DBN1, ODF1, FCER2, TSLP, KCNK15, BCL2L14, LOXL2, ISM1, LYST, C1QTNF8, PRR20G, ASPNAT, ARHGAP23, IL1RN, TRADD, KLHL6, ITGAX, CSF2RB, HCK, UCMA, ERP27, LEFTY1, CMTM2, MSANTD3, SLC35D4, ELAVL2, RAB26, CPA1

Column: jciinsight-9-177054-s275.xlsx-S_Fig_19B-Unnamed_21
Genes (103): ZNF461, THEMIS, PAPLN, ABL2, RFPL3, ESRP1, IFNB1, ZNF711, PTH2, APBA2, GPR174, AGBL4, KLRF1, SIRPA, LAMA3, SLC22A23, NBDY, MAGED4, PRKACB, ZNF331, FOLR1, ZNF532, MCTP2, CCDC152, TRIM34, CXCR4, DSC1, SLC11A2, TTC39C, PAX6, TRAT1, FMO5, CXCR5, CCDC141, TCF7, SLC1A1, KLF8, IL2, DIPK1A, PABIR3, SYT6, ARHGEF3, PRSS35, IL19, ITIH1, RAPGEF2, WFDC10A, RTN4, ABCG1, NEFM, CALB2, ORM1, TPST2, CREBZF, CHST10, GPA33, AGPS, VNN2, B3GNT5, ZNF311, FRRS1, NUP93, PCDH18, STUM, EXD2, TLR3, CATSPERB, PCDHGB1, ITGB5, HOXD8, PLAC1, NPPA, GBP3, KIAA1217, PCDHGA7, LCN9, PSD2, CDH17, PPARGC1A, CA6, CCM2, TPSG1, FAM177B, NTRK2, ARMCX5-GPRASP2, HLA-DRB1, PHACTR1, ST6GALNAC1, BNC2, LGALS9B, KCNA6, DRD3, CDKL4, BEST1, UPRT, NCCRP1, TNIP3, AKR1C3, RTL3, NFE2L3, CHN2, ABI3BP, CYTH1

Column: jciinsight-9-177054-s275.xlsx-S_Fig_19B-Unnamed_25
Genes (144): PPP1R13L, TTC7A, AVEN, COLQ, CEBPG, OLFML3, GOLGA3, CYTH4, TOX2, AK4, ABCC6, EFNA4, POU4F1, LZTFL1, SAMD10, SBNO2, RPL12, IRF9, SLC3A2, ITGA1, LENG9, U2AF1L4, H3C11, TNNT3, AGBL5, PGAP1, CPNE6, RNF39, H2AC20, CYTIP, ETFRF1, CDC42EP5, BFSP1, CHCT1, WDR81, CCDC158, ZPBP2, PSMA2, NXT1, GNAI2, TAF1B, PNPLA6, GSTT2B, CCR1, MAPKAPK3, TXN, LTBP4, HHLA2, MAT2B, TYMP, ZBTB20, TRMO, BRINP3, VWCE, TLCD1, HMOX2, LHX1, VSTM4, ICAM1, KCNJ1, TNFRSF9, NEUROD1, LHX9, CCR6, SYT17, SIGLEC10, LAPTM4B, KIFAP3, CXCL10, EBI3, DENND2A, BMAL2, PDE4A, LRRC43, IL2RA, DDIT4, SHMT2, ITGB1, LTA, RASAL1, GZMA, HAPLN3, ENO1, ATP8B4, CCR5, FFAR3, SETBP1, TNF, OSM, ZNF512B, ZNFX1, TNFRSF8, GRAMD2A, SLCO5A1, SNX22, PCIF1, MTHFS, CD63, FOXP1, SPG11, TMEM225B, TCAF1, DYRK1A, HAMP, HSP90AB1, FNDC9, MKRN3, MAN2B1, CCRL2, ARHGDIB, FAM167A, MRGBP, WARS1, GAL3ST2, RAB3C, ENPP2, IGFBP2, JDP2, WDFY4, TBC1D22A, BATF3, CCL3L1, HOXD9, PRKD3, CD27, RPS6KA1, TACC1, SLC27A2, CLDND2, SPINT2, FAM216A, CREM, CD226, PHLDA2, CASP10, RAB8B, CPT1C, GADD45B, NCF4, FBXL8, CCL3, PEX16, BRD2, TRADD

Column: jciinsight-9-177054-s275.xlsx-S_Fig_19B-Unnamed_29
Genes (505): ADCY9, STOML1, HIP1R, B3GNT5, DGCR2, CHTF18, CXCL2, RNF157, TBL1X, SMTNL2, PPP2R5E, DENND1A, USP54, ZNF695, CD1A, SAMD3, MMD, LRRC27, CSGALNACT1, HEMGN, FRZB, HMGCLL1, PFKM, BRD7, TMEM130, PREX1, SHANK3, AGPAT3, LGR6, IGF2BP1, MTSS2, BRD1, RNF217, CD300LB, LRRC75A, TBC1D10A, PKN1, TJP1, HDGF, WSB2, GRSF1, ELK3, RAB6B, NCF2, TRIOBP, LGALS9B, PTPRN, NDRG3, CEP43, ASPG, SLC26A5, SVIL, TMEM82, AK5, CENPB, PLIN5, VAMP7, CDC25B, TRO, TMEM184A, TCEA2, TMCC2, OCRL, CDK5R1, MAPK8IP2, TMOD2, PLPPR3, SRP68, KLHL42, AEN, TMEM132E, PRSS23, TMEM121B, CXCR1, GAS7, DNER, ZMIZ2, SLC11A2, PPFIA2, C8orf58, CHDH, ATMIN, HS3ST1, AGAP1, ZNF471, TNFSF4, ELOVL7, PRX, S100A2, MANEAL, LOXL4, HEY1, PIK3CD, SEC14L6, ATXN7L1, MYO1D, CCNJL, CD164L2, RCVRN, NCK2, TBL1XR1, GALR1, FAM78B, RET, PRDM4, IL13RA1, FMN1, PPP4R1, GPR27, AMZ1, KIFC3, KLF3, RASGRF2, ARMH4, ASPSCR1, CAMSAP3, TTC7B, MXRA7, LLGL1, KREMEN1, THEM5, PTPRM, ACKR3, FRMD6, TCF15, RIMKLA, CIB2, KLF10, MMP17, ELOVL2, MAPKAPK2, GRAP2, WFDC10A, FAM171A2, ISG20, BOP1, NSG1, MSL3, CCDC148, ATOSA, GIT1, RGS17, PIP4K2A, HHATL, ZXDC, PLAC1, EN2, NAA10, GABRD, MGAT4B, RGS12, FOXK1, CDK2AP1, DOCK3, GPR137B, TPK1, GALNT14, RHOBTB1, FAT4, SH3PXD2A, CACNA2D2, LRRK1, STX1B, NELFCD, SCAF4, CRIM1, KRTAP10-9, TWIST1, SPOPL, PAK6, ZFTRAF1, CMIP, HOMER2, KCNK3, ZC3H11B, ARSG, PDE9A, YAF2, ZC3H12A, CXCR5, TSKU, GJC1, FAM171A1, RASA4B, EML1, SLC7A4, SEPTIN3, LDB2, SCP2, ARRDC1, AHNAK2, GAA, NACC2, CBFA2T3, RASGEF1A, ST6GALNAC4, DYNC1LI2, INHBB, SCUBE2, ZNF223, SPOCK1, BATF2, TCF7, CCDC88C, BAALC, RNF225, FCRL1, ABLIM2, NOD2, LLGL2, CNIH2, LRRFIP1, PIP5K1C, SUN2, PYGO1, ATP13A2, CBFA2T2, KCNS2, CBX2, GALNT18, EP300, LSM14B, PCGF5, MYO5B, GOLPH3L, MPZL2, MAEL, NR1D2, SBK1, GSTM5, CHD9, MAST1, CREBBP, ARHGAP29, TP53I11, PLXNB1, MGAT5B, LAMA5, PTPRN2, SLC66A3, WNT9A, SACK1F, ERFE, TMEM163, BEX3, KLRF1, CYFIP2, PHF21A, STXBP5, CDC42BPG, FARP1, IGF2, WNT4, ZBTB24, FMO4, TRIP6, IL21R, MAPK9, NOL4L, PDZD4, ELF4, SHISA4, IGSF3, PRDM9, TNS1, SRM, APBB1, VAV2, HS6ST1, SLC60A1, MCTP1, BTBD2, FGFR3, AGTPBP1, GPC1, PRR5-ARHGAP8, PGGHG, ANO9, CHRNA6, ZNF618, SPNS2, PPP1CA, ARX, LARP4B, FCMR, APLNR, UBTD2, SCRT1, PNMA8B, FILIP1L, MEGF11, RIIAD1, RBPMS2, ARL11, HIC2, RGMA, ARSI, INSIG1, ZNF219, AMFR, IQSEC1, B3GNT7, ADAMTSL2, CLIP2, NF1, OXR1, RAP1GAP2, GINS2, PPP3R1, IMPDH1, NOS1AP, KCNG1, CSNK2A2, CSRNP1, ODC1, BNIP3, BEST1, RASGEF1C, GALNT12, MAP4K4, UBE2E3, TRIM61, USF2, CELF2, BEND6, FBXO17, FXYD7, ARHGEF16, CTDSPL, ZNF275, HOXB5, GHRHR, STUM, SLC66A1, SNORC, NBL1, CCDC92B, RPH3A, CHCHD7, RP9, HIPK2, LRRC8E, KBTBD11, GJA4, SORCS2, KIAA0232, BACE1, SPATA20, GPS1, PCYT2, KCNQ3, CD300LG, CDC42BPB, TMT1A, MAPK8IP1, NENF, RXRA, AKR7A2, TRAF3, IGF2R, LRRC4, KIAA1549, PXN, PLD2, AKT3, ELAVL4, FAAH2, WASF3, SCN1B, RNF43, NOXA1, OTP, ATP10A, CLMB, NACC1, SLC4A4, PIK3CB, LHFPL5, LIMK1, CYTH3, VWA5B2, TIMP2, EMID1, KLRB1, ATRNL1, PLAC8, GARIN1B, S100Z, TMEM132B, CACNA1C, SPIDR, SCNN1G, FSBP, ZNF358, AKT1, ANKLE2, TAF4, FAM53A, SH3GLB2, MTA1, FKBP1A, FBXO43, PHF2, IL2, PXK, RARB, ZDHHC11, CA8, WIZ, SUSD3, CAB39, CCNE1, MAPK4, PELI2, FAM53B, BID, FOXO6, SHISA2, ST6GALNAC6, ACE, FIGNL2, OTUD1, EHMT1, JADE2, FNDC4, SURF2, POFUT1, DVL1, P4HA3, GLTP, PRR5, MTMR10, SPIRE2, ZSCAN1, PPP1R26, CRLF2, PBX3, SEMA3F, ZBTB8A, ACVR2B, GCSAML, PACS2, NUDT14, P2RY10, PBX1, CHD5, ARF1, EPHX1, IGFL4, NRXN1, GNA11, ABCG1, TUB, CYFIP1, CIZ1, TLX1, GRAMD2B, FGFR2, EI24, ZMIZ1, MED21, COL18A1, SLC22A23, KCNA6, HRH3, OCLN, LARP6, CTBP2, TP63, UTRN, COL27A1, LGALS9C, PRKACB, KIF21B, YPEL2, PLEKHM2, RNF145, CYP2S1, SLC23A2, ZBTB46, SLC7A1, DRD3, HLF, RYBP, TMEM266, DGKQ, PLAGL1, PTH2R, ADARB1, GLB1L2, HS1BP3, DLGAP3, CD28, ADGRE2, RAMP2, ABL2, GRHL1, BCAR1, ASMTL, SNX18, DNMBP, ZBTB7A, BEND7, BAMBI, EXPH5
